Paper: PMC4854536
Source: Rummagene, which extracts columns of genes from supplementary tables. Genes are given as human symbols even where the study used another organism, and not in the table's order.

Column: v1.xml-Table_2-Target
Genes (5): GHR, HPRT1, IGF1, IGF1R, IGF2
